Source: Rummagene, which extracts columns of genes from supplementary tables. Genes are given as human symbols even where the study used another organism, and not in the table's order.

Genes (10): GLS, FBN2, SERPINA1, GAA, TGM2, GGT1, QPCT, DOCK11, MPG, AGA
Column: main.nxml--Codon

Paper: PMC7125325
